Gene lists read by software from the paper's tables and supplementary files (Rummagene). Names were converted to human gene symbols, whatever the organism studied; row order is not kept.

Genes (9): CD2AP, BIN1, CR1, ABCA7, CD33, EPHA1, MS4A6A, CLU, PICALM
Column: tp201150a.nxml--Gene
Caption: with the rate of disease progression after multiple testing corrections in our data set (**Table 2**)  Candidate variants identified from recent GWAS scans for AD susceptibilityaCLUPICALMCR1BIN1EPHA1CD33ABCA7MS4A6AMS4A6A/MS4A4ECD2AP

Paper: PMC3309471
